Paper: PMC6176871 (part 3 of 6)
Gene lists read by software from the paper's tables and supplementary files (Rummagene). Names were converted to human gene symbols, whatever the organism studied; row order is not kept.

Column: mmc5.xlsx-S4-feature_symbol
Caption: is consistent with our preliminary data using the C1 Platform (Figures S1A and S1D; **Table S5**)  Table S5. Cluster Marker Genes in UC, C1 Data, Related to Figure 2
Genes (2256): AAGAB, AAMP, AATF, ABCB8, ABCC1, ABCF1, ABCG1, ABHD15, ABHD18, ABHD3, ABHD5, ABI3BP, ACAD10, ACADSB, ACAP1, ACAP3, ACAT2, ACCS, ACD, ACHE, ACLY, ACOT2, ACOX3, ACSS2, ACTR10, ACTR3, ACVR1, ACVR2A, ADAM17, ADAMTS2, ADAMTS6, ADAR, ADAT1, ADGRE5, ADH1A, ADH5, ADHFE1, ADIPOR1, ADPGK, AFF1, AFG2A, AGA, AGAP1, AGAP9, AGGF1, AHCYL2, AHDC1, AIRIM, AKAP7, AKIRIN1, AKT1S1, ALDH16A1, ALDH18A1, ALDH1A3, ALDH7A1, ALG14, ALG3, ALG9, AMMECR1, AMOTL2, AMY2B, AMZ2, ANAPC13, ANAPC4, ANAPC5, ANAPC7, ANGEL1, ANKAR, ANKFY1, ANKHD1, ANKLE2, ANKRD13A, ANKRD26, ANKRD35, ANKRD37, ANKRD46, ANO10, ANO5, ANXA2, ANXA7, AOPEP, AP1G1, AP2A2, AP3D1, AP3M2, AP3S1, AP3S2, AP4M1, AP5M1, AP5Z1, APBB1IP, APEX1, APH1B, API5, APOBEC3G, APOL2, APOL6, APOOL, APPL2, APTX, AQR, ARB2A, ARFIP2, ARHGAP15, ARHGAP20, ARHGAP24, ARHGEF37, ARIH2, ARL13B, ARL14EP, ARL17A, ARL17B, ARL2, ARL3, ARL6IP1, ARL6IP6, ARLN, ARMCX5, ARMH3, ARPC1A, ARPC3, ARRB1, ARSG, ARSJ, ASAP1, ASB14, ASB3, ASCC3, ASIC1, ASNSD1, ASPA, ASPH, ATAD1, ATAD2, ATF7, ATF7IP2, ATG4A, ATL1, ATOX1, ATP2A2, ATP5F1B, ATP5MC1, ATP5MF, ATP5MG, ATP5MJ, ATP5PF, ATP5PO, ATP6V0B, ATP6V1A, ATP6V1B2, ATP8B4, ATPAF2, ATRAID, ATXN10, ATXN1L, ATXN7, AURKAIP1, AZI2, B3GLCT, B4GALT4, B9D1, BAG3, BAG4, BAMBI, BAP1, BBS10, BBS4, BBS5, BCKDHB, BCL10, BCL2L2, BCL7B, BCLAF1, BDP1, BECN1, BEND6, BEST1, BET1L, BGN, BHLHE22, BID, BIRC3, BIVM, BLOC1S1, BNC2, BNIP2, BORCS7, BRAT1, BRD9, BRIX1, BRMS1L, BRPF1, BRWD3, BTAF1, BTBD1, BTBD9, BTF3, BTN2A2, BTN3A1, BTRC, BUB3, BZW1, C12orf75, C17orf58, C17orf67, C19orf53, C1GALT1, C1R, C1S, C1orf54, C21orf91, C22orf39, C2CD5, C2orf68, C3, C3orf38, C3orf62, C5orf24, C6orf89, C7, C9orf78, CAB39, CABCOCO1, CACNA2D1, CACNB1, CACYBP, CANX, CAPRIN2, CARMIL1, CASC3, CAVIN3, CBFA2T2, CBLL1, CBR1, CBR4, CBX4, CCDC102A, CCDC117, CCDC121, CCDC150, CCDC170, CCDC184, CCDC25, CCDC57, CCDC59, CCDC6, CCDC7, CCDC80, CCDC88C, CCL19, CCL21, CCL7, CCN4, CCNH, CCNI, CCNJ, CCNY, CCNYL1, CCPG1, CCT7, CD164, CD24, CD2BP2, CD74, CDADC1, CDAN1, CDC14B, CDC23, CDC26, CDC42EP1, CDC42EP2, CDC42EP3, CDC42EP4, CDC42SE2, CDC7, CDIPT, CDK11B, CDK12, CDK14, CDK4, CDK5RAP1, CDK5RAP2, CDK7, CDK9, CDKL5, CEBPG, CELF1, CELF2, CELF4, CEMIP2, CENPL, CEP126, CEP135, CEP295, CEP43, CEP68, CEP83, CEPT1, CERT1, CFAP96, CFAP97, CFLAR, CGGBP1, CHCHD3, CHD6, CHD8, CHEK1, CHERP, CHI3L1, CHI3L2, CHM, CHMP2A, CHMP2B, CHMP4A, CHMP5, CHMP7, CHP1, CHRNB1, CHUK, CIAO2B, CINP, CIP2A, CIRSR, CKAP2, CLASP2, CLDN12, CLEC11A, CLEC16A, CLIC2, CLIP1, CLIP3, CLN5, CLNS1A, CLPP, CLPTM1, CLPX, CLSTN3, CLTA, CLU, CLUH, CMTM6, CNBP, CNIH4, CNNM2, CNOT1, CNOT11, CNOT12, CNOT2, CNOT7, CNRIP1, CNTNAP3B, COA3, COA4, COA6, COA8, COASY, COG1, COG2, COG3, COG5, COIL, COL13A1, COL18A1, COL4A4, COL7A1, COL8A1, COLEC12, COLGALT1, COMMD3, COMMD7, COMMD9, COMT, COPB1, COPE, COPG1, COPG2, COPS5, COPS6, COPS8, COQ4, CORO7, COTL1, COX17, COX4I1, COX6A1, COX7A2, CP, CPA6, CPEB3, CPM, CPNE3, CPSF7, CPT1A, CPTP, CPXM1, CRBN, CRCP, CREB5, CREBBP, CREBL2, CREBZF, CRELD1, CRIP2, CRLS1, CRNKL1, CRTC1, CRYAB, CSAD, CSMD3, CSNK2A1, CSNK2B, CSPG4, CSRP2, CSTF1, CTCF, CTIF, CTNNAL1, CTNND1, CTR9, CTSA, CTSH, CTSK, CTSS, CUEDC2, CUL2, CUL3, CUL4B, CUL9, CUTC, CWC15, CXCL1, CXCL10, CXCL2, CXCL3, CXCL6, CXXC1, CXXC4, CXorf38, CYB561A3, CYB5A, CYB5B, CYB5D2, CYB5R2, CYB5R3, CYB5R4, CYC1, CYCS, CYP27A1, CYP4F12, CYP51A1, DAAM1, DACT1, DALRD3, DAPK3, DARS2, DAXX, DBI, DCAF12, DCAF4, DCBLD2, DCLK1, DCLRE1C, DCP1B, DCTN2, DCTN3, DCTPP1, DCUN1D3, DCUN1D4, DDAH1, DDHD2, DDIT4, DDOST, DDR1, DDRGK1, DDX11, DDX19B, DDX46, DDX5, DDX55, DENND2A, DENND2B, DENND2D, DENND4C, DEPDC4, DEPDC5, DGUOK, DHRS3, DHRS4L2, DHRS7B, DHRS7C, DHX30, DHX37, DIABLO, DIAPH1, DIP2B, DIS3, DLG2, DLGAP4, DLL4, DMAC1, DMAC2, DMAC2L, DMPK, DMXL2, DNAH2, DNAH9, DNAJB4, DNAJB9, DNAJC10, DNAJC2, DNAL1, DNAL4, DNASE1, DNHD1, DNPH1, DPF2, DPH5, DPM1, DPM2, DPY19L3, DPYSL3, DRAM1, DRAM2, DRC2, DRC3, DSE, DTNB, DTX4, DUS1L, DUSP1, DUSP10, DUSP14, DUSP3, DUSP6, DVL2, DYNC1I2, DYNC2I1, DYNC2I2, DYNC2LI1, DYRK4, E4F1, EAF1, EAPP, EBF4, ECD, ECHDC1, ECSIT, EDEM3, EDF1, EEF1AKMT3, EEF1B2, EEF1D, EEF2K, EFEMP1, EFEMP2, EFHD2, EFNA5, EGFR, EGLN3, EGR1, EHBP1L1, EID1, EIF1AX, EIF1AY, EIF2A, EIF2AK1, EIF2B4, EIF2B5, EIF3F, EIF3L, EIF4A2, EIF4A3, EIF4B, EIF4E, EIF4EBP1, EIF4ENIF1, ELAVL1, ELK1, ELK3, ELMO1, ELMO2, ELMOD3, ELOA, ELOB, ELP4, ELP5, EMC3, EMC4, EMG1, EML3, ENC1, ENDOD1, ENOSF1, ENOX1, ENPP5, ENTR1, ENY2, EPHA2, EPHX1, EPN1, EPRS1, EPS8L2, ERBIN, ERCC5, ERCC8, ERGIC3, ERLEC1, ESYT2, ETAA1, ETV5, ETV6, EVI2A, EVI5L, EXOC2, EXOG, EXOSC10, EXOSC2, EXOSC4, EXT1, EZH2, EZR, F8A1, F8A3, FAF2, FAM107A, FAM171B, FAM174A, FAM177B, FAM193A, FAM20A, FAM216A, FAM220A, FAM222B, FAM76B, FAN1, FANCA, FANCD2, FAP, FARSB, FAU, FBLIM1, FBXL17, FBXW7, FBXW8, FCHSD1, FCHSD2, FDCSP, FEM1C, FGD1, FGD6, FGFR1OP2, FHIP1B, FHL1, FHL2, FICD, FKBP11, FKBP1A, FKBP2, FKBP4, FKBP8, FLNB, FLOT1, FMR1, FNBP1, FNBP1L, FNDC3A, FNDC4, FNTA, FOCAD, FOS, FOXJ2, FOXP1, FRMD4B, FRS2, FSAF1, FSD1L, FTO, FUNDC1, FXYD6, FYCO1, FYN, FYRD1, FYTTD1, FZD10, FZD7, G0S2, G6PC3, GAB2, GAB3, GABARAPL2, GADD45B, GALK2, GALM, GATAD2A, GATAD2B, GATD1, GBA1, GBA2, GBGT1, GCA, GCDH, GCNT3, GCSH, GDI2, GDNF, GFPT1, GFUS, GGA3, GGCX, GGNBP2, GIPC1, GKAP1, GLB1, GLI1, GLI2, GLI3, GLIPR1, GLRX2, GLRX3, GMFG, GMPPA, GNA12, GNA13, GNAL, GNG10, GNL3, GNPDA2, GNPTAB, GOLGA8B, GOLGA8N, GOLPH3, GOLT1B, GOT2, GPANK1, GPAT3, GPATCH4, GPBP1L1, GPHRA, GPN1, GPR108, GPR176, GPR180, GPR22, GPR82, GPRASP2, GPX1, GPX8, GRAMD1A, GREM1, GRHL1, GRIK1, GRM8, GRSF1, GSDMD, GSDME, GSTM2, GSTM4, GSTP1, GTF2H1, GTF2H2, GTF2H3, GTF2IRD2, GTF3C1, GTF3C3, GTPBP1, GTPBP8, GUCY1B1, GZF1, H2AC19, H2BC12, H3-3A, H4C3, H4C9, HAND2, HAPLN3, HARBI1, HAS1, HAX1, HBEGF, HCCS, HCFC1R1, HCFC2, HDAC2, HDAC3, HDHD2, HEG1, HELB, HEMK1, HERC2, HERC4, HERPUD1, HFE, HHAT, HHIPL1, HIBADH, HIGD2A, HILPDA, HINFP, HINT1, HINT3, HIPK3, HIVEP1, HK1, HLA-DMA, HLA-DPB1, HLA-DRB1, HLA-DRB5, HLX, HMG20A, HMGB1, HMGCL, HMGCR, HMGN2, HMGN3, HMGN5, HNMT, HNRNPA0, HNRNPA1L3, HNRNPA2B1, HNRNPD, HNRNPLL, HOXA10, HOXA11, HOXA7, HOXA9, HOXD9, HPRT1, HPS1, HSBP1L1, HSD11B1, HSP90AA1, HSPA13, HSPA1L, HSPA2, HSPA5, HSPA6, HSPB1, HSPB6, HSPB8, HSPBP1, HTRA2, IARS1, IBTK, IDE, IDH3B, IDO1, IDS, IFI27L2, IFI44L, IFIH1, IFNGR1, IFT122, IFT22, IFT43, IFT46, IFT52, IFT57, IFT74, IFT80, IGDCC4, IGF1, IGFBP5, IGFBP7, IGHMBP2, IGIP, IKBKE, IL16, IL32, IL33, IL34, IL3RA, IMP3, IMPDH1, IMPDH2, ING1, ING5, INMT, INPP1, INPP5B, INPP5E, INSIG2, INSYN2A, INTS10, INTS13, INTS14, INTS2, IP6K3, IPO8, IQCB1, IQCC, IRAG2, IRAK4, IREB2, IRF2, IRF3, IRF7, ISLR, ITFG2, ITGAE, ITGB3BP, ITSN2, IVNS1ABP, JADE1, JAK3, JAM2, JAM3, JAZF1, JCAD, JRK, KANSL3, KANTR, KAT8, KCND3, KCNE4, KCNMA1, KDELR1, KDELR3, KDM4C, KDM5B, KHNYN, KIAA0232, KIF13A, KIF13B, KIF7, KLHL12, KLHL20, KLHL24, KLHL29, KLHL36, KNOP1, KPNA2, KRI1, KRIT1, KXD1, KYAT3, LACTB, LACTB2, LAMTOR2, LAP3, LARP4B, LCAT, LCORL, LCP2, LDB1, LDB3, LDHB, LDLR, LDLRAD3, LEMD3, LEO1, LETM1, LGALS3, LGALS9, LGI2, LGR4, LIMA1, LIMK2, LIN7C, LMCD1, LMOD3, LMTK2, LOXL1, LPAR4, LRIG1, LRMDA, LRP10, LRP2, LRP6, LRRC37A3, LRRC7, LRRK1, LRSAM1, LRTM1, LSAMP, LSM12, LSM14A, LSM4, LTAP1, LTBP2, LUZP1, LYAR, LYG2, LYPLAL1, LYRM4, LYRM7, LYSMD1, LZIC, LZTS2, MACROH2A1, MAGEH1, MAGOHB, MAK16, MALT1, MAN2A1, MAOB, MAP1LC3A, MAP2K1, MAP3K11, MAP3K15, MAP3K3, MAP3K7, MAP7D1, MAP9, MAPK3, MAPK8IP3, MAPKAPK5, MARVELD1, MBD4, MBNL3, MBOAT1, MBP, MBTD1, MCCC2, MCFD2, MCMBP, MCTS1, MCUR1, MDH2, MDK, ME2, MEA1, MED14, MED15, MED16, MED24, MED29, MED6, MED7, MEDAG, MEIS2, MEIS3, MEN1, METAP1, METRN, METTL1, METTL16, METTL22, METTL26, METTL2A, METTL5, METTL6, MEX3C, MFAP3, MFN1, MGAT1, MGMT, MICA, MICALL2, MICB, MID1, MIER3, MILR1, MINDY3, MINK1, MIS18BP1, MKRN1, MLF2, MLKL, MLX, MMP19, MMS19, MNAT1, MOAP1, MOB3A, MOB4, MORC4, MORN2, MOSMO, MOSPD3, MOXD1, MPZL1, MRFAP1L1, MRPL11, MRPL13, MRPL15, MRPL19, MRPL22, MRPL3, MRPL32, MRPL37, MRPL38, MRPL39, MRPL40, MRPL41, MRPL45, MRPL47, MRPL50, MRPL51, MRPL52, MRPL55, MRPL58, MRPS11, MRPS15, MRPS16, MRPS17, MRPS18A, MRPS18C, MRPS22, MRPS24, MRPS25, MRPS26, MRPS30, MRPS33, MRPS34, MRPS7, MRTO4, MSL3, MSMO1, MSRB2, MST1R, MSX1, MT-ND1, MT-ND5, MT1A, MT1X, MT2A, MTDH, MTERF2, MTFMT, MTHFS, MTIF3, MTMR14, MTNAP1, MTREX, MTX2, MUSK, MVB12B, MXRA7, MYCBP, MYD88, MYH13, MYO18A, MYO1B, MYPOP, MZT2B, N4BP2L1, NAA20, NAA25, NAA38, NAA50, NAAA, NAB1, NAB2, NACA, NADK2, NADSYN1, NAGA, NAGK, NAIF1, NANOS1, NAPG, NARS2, NAXE, NBPF1, NBPF15, NCAPD2, NCAPD3, NCAPG2, NCBP2, NCLN, NCOA7, NCOR1, NCOR2, NDE1, NDEL1, NDUFAB1, NDUFAF1, NDUFAF5, NDUFAF7, NDUFB2, NDUFB6, NDUFS6, NDUFV3, NECAB1, NEDD1, NEDD9, NEK3, NEMP2, NENF, NFATC3, NFE2L3, NFIB, NFIX, NFKBID, NFYA, NGRN, NIBAN2, NIPBL, NISCH, NIT2, NKAPD1, NKRF, NKTR, NKX2-3, NME2, NME3, NME4, NMI, NMNAT1, NOC2L, NOCT, NOL7, NOP16, NOP53, NOP56, NPDC1, NPM1, NPR2, NPRL2, NR1H3, NR2E3, NSA2, NSDHL, NSFL1C, NSUN3, NSUN4, NSUN5, NSUN6, NT5C3B, NTHL1, NTPCR, NTRK3, NUB1, NUCB1, NUCB2, NUDCD2, NUDT15, NUMB, NUP107, NUP188, NUP42, NUP58, NUP85, NUPR1, NUS1, NXN, NXPE3, ODF2, OFD1, OGA, OGFR, OGN, OGT, OLA1, OLFM1, OPN3, OPTN, ORC2, OSBPL5, OSBPL9, OSER1, OSGEP, OSGEPL1, OSR1, OTUD1, OTUD5, OTUD6B, OTUD7B, OXA1L, OXNAD1, OXR1, PA2G4, PAAF1, PABIR2, PACRGL, PAIP1, PAIP2, PALB2, PAN2, PANK2, PAPLN, PAPSS2, PAQR7, PARK7, PARM1, PARP10, PARP14, PARP4, PARVA, PARVB, PAXIP1, PAXX, PBX2, PCBD1, PCDHGA6, PCED1A, PCGF1, PCGF5, PCNX2, PCNX4, PCSK6, PCYT1A, PDAP1, PDCD1LG2, PDCD5, PDE1A, PDE4C, PDIA4, PDLIM1, PDPN, PDRG1, PEA15, PEBP1, PELO, PET100, PET117, PFKM, PFKP, PFN1, PGAM5, PGAP2, PGBD1, PGD, PGF, PGGT1B, PGLS, PGM1, PHB1, PHC2, PHF10, PHF20, PHF8, PHKG2, PHLDA2, PHLDB1, PHLDB2, PHPT1, PHTF1, PHYKPL, PI4KA, PI4KB, PIBF1, PIERCE1, PIEZO1, PIGG, PIGH, PIGN, PIGT, PIGU, PIGX, PIK3R3, PITHD1, PITPNA, PITPNC1, PLA2G4C, PLAA, PLAC9, PLAG1, PLCB4, PLCD3, PLCH1, PLCXD1, PLEKHA4, PLEKHA6, PLEKHJ1, PLIN1, PLOD1, PLOD2, PLPBP, PLXNC1, PMM2, PMPCB, PMVK, PNKP, PNN, PNPO, POC1B, POC5, POGK, POGLUT1, POGLUT3, POLA1, POLE, POLE3, POLL, POLR1B, POLR1C, POLR1E, POLR1H, POLR2J3, POLR2M, POLR3C, POLR3D, POM121, POP4, POP5, PPA1, PPARD, PPAT, PPDPF, PPIG, PPIL4, PPIP5K2, PPM1G, PPM1N, PPME1, PPP1R15A, PPP1R3D, PPP2CB, PPP4C, PPP5C, PPP6C, PPP6R2, PQBP1, PRDM6, PRDX4, PRDX6, PRELP, PREPL, PRIMPOL, PRKCE, PRKD2, PRKDC, PRMT1, PRPF18, PRPF38A, PRPF4, PRPH2, PRPS1, PRPS2, PRR11, PRR13, PRR16, PRR3, PRR5L, PRRC1, PRRX1, PRRX2, PRSS23, PRXL2C, PSMA1, PSMA6, PSMA7, PSMB2, PSMB6, PSMB7, PSMB9, PSMC3, PSMD1, PSMD2, PSMD4, PSMD6, PSMD7, PSME2, PSMF1, PSMG1, PSMG3, PTCHD1, PTGDS, PTGES3, PTGFR, PTGIS, PTGR1, PTGR2, PTK2, PTP4A1, PTP4A2, PTPDC1, PTPN11, PTPN23, PTPRD, PTPRR, PTPRT, PUM3, PUS3, PUS7L, PWP1, PXDC1, PXMP4, PYGO1, QTRT2, R3HCC1, R3HCC1L, R3HDM4, RAB11FIP5, RAB18, RAB24, RAB27A, RAB29, RAB30, RAB3GAP1, RAB4A, RAB8A, RABAC1, RABL3, RAD1, RAD23B, RAI14, RAI2, RALGAPB, RANBP1, RANBP2, RARB, RARG, RARRES2, RASA2, RASA4, RASGEF1B, RASL11A, RASSF1, RBFA, RBIS, RBL1, RBM12B, RBM14, RBM22, RBM28, RBM3, RBM42, RBM48, RBM7, RBMXL1, RBP5, RBX1, RCC2, RCN1, RCN3, RCOR1, RDH11, RDH13, RDH14, RECQL, RELB, RELCH, RESF1, REST, REX1BD, REXO2, RFTN1, RFX3, RFXANK, RGL3, RGPD1, RGPD3, RGS11, RGS12, RGS16, RGS6, RHBDF1, RHD, RIC8B, RIMKLB, RIMOC1, RINL, RIPK1, RIPOR3, RNASEH1, RNASEH2A, RNASEK, RNF111, RNF112, RNF135, RNF14, RNF187, RNF19B, RNF2, RNF213, RNF214, RNF24, RNF8, RNPEP, ROBO1, RPA4, RPGR, RPL10A, RPL17, RPL22, RPL26, RPL26L1, RPL29, RPL30, RPL35A, RPL36A, RPL36AL, RPL37, RPL39, RPL7L1, RPL9, RPLP0, RPN1, RPRD1B, RPS17, RPS19, RPS20, RPS21, RPS25, RPS26, RPS27L, RPS4X, RPS6, RPS7, RPS8, RPSA2, RRAD, RRAGB, RRAS, RRP1, RRP15, RSKR, RSL24D1, RSPO3, RTF1, RTF2, RTL10, RTN3, RUFY3, RUNDC1, RUVBL2, RWDD1, RWDD3, S100A10, S100A13, SALL4, SAMM50, SANBR, SAP30BP, SAP30L, SAT1, SBDS, SCAF4, SCARA3, SCFD1, SCFD2, SCHIP1, SCMH1, SCN1B, SCN4B, SCNM1, SCO2, SCP2, SCRG1, SCYL3, SDC4, SDF2L1, SDHAF1, SDHAF4, SDHD, SDR42E2, SEC13, SEC16A, SEC22B, SEC23B, SEC24B, SEC24C, SEC61B, SEC63, SECISBP2L, SELENOI, SELENOM, SENP2, SEPSECS, SERAC1, SERINC1, SERPINB5, SERPINB9, SERPINF1, SERTAD1, SERTAD3, SESTD1, SET, SETD4, SETD7, SETD9, SF3B5, SFR1, SFRP1, SFXN1, SGCA, SGF29, SH2D3A, SH3GL1, SHC1, SHISAL1, SHMT2, SHOC2, SHQ1, SIAH1, SIK1, SIM2, SINHCAF, SIPA1L3, SIRAL1, SIRAL2, SIRT3, SKP2, SLC11A2, SLC12A8, SLC14A2, SLC15A3, SLC16A5, SLC17A9, SLC24A3, SLC25A1, SLC25A12, SLC25A23, SLC25A27, SLC25A28, SLC25A39, SLC25A40, SLC25A43, SLC25A46, SLC26A11, SLC26A4, SLC30A4, SLC30A6, SLC30A7, SLC35A1, SLC35B1, SLC35E3, SLC35F2, SLC35F4, SLC37A3, SLC38A9, SLC39A14, SLC39A7, SLC43A1, SLC44A2, SLC44A3, SLC4A4, SLC7A2, SLC7A3, SLC9A8, SLC9A9, SLCO2B1, SLF1, SLF2, SLFN5, SLU7, SMAD1, SMAGP, SMAP2, SMARCA4, SMARCA5, SMC4, SMG5, SMG9, SMIM10, SMIM12, SMIM15, SMIM20, SMPD4, SNAI1, SNAP23, SNAPC4, SNAPC5, SNIP1, SNRNP48, SNRNP70, SNRPD2, SNRPE, SNRPF, SNRPN, SNUPN, SNW1, SNX13, SNX17, SNX21, SNX27, SNX9, SOCS1, SOD1, SOD3, SORBS2, SORCS1, SOX9, SP140L, SP2, SPAG1, SPCS1, SPCS2, SPCS3, SPDL1, SPDYA, SPDYE21, SPDYE5, SPG11, SPHK2, SPIB, SPIN1, SPIN2B, SPIRE1, SPNS2, SPOUT1, SPSB2, SPTAN1, SPTSSA, SQLE, SRA1, SRD5A3, SRF, SRGAP1, SRGAP2B, SRGAP2C, SRI, SRP14, SRP19, SRP72, SRPRB, SRPX2, SRSF1, SRSF10, SRSF9, SS18, SSB, SSR1, SSR2, SSR4, ST13, ST6GALNAC2, ST8SIA1, STAM2, STAMBP, STAP1, STARD10, STARD3NL, STAT1, STAT6, STAU1, STEAP1, STEAP2, STIM2, STING1, STK17A, STK17B, STK31, STK36, STOM, STRAP, STX8, STXBP5, SUB1, SUCLG2, SUCO, SUDS3, SULT1A1, SUMO1, SUMO2, SUMO3, SUPT16H, SUPT7L, SUSD6, SVIP, SWI5, SYCP2, SYCP3, SYDE2, SYNJ2, SYNM, SYNRG, SYT1, SYT14, SZRD1, TAB1, TAF11, TAF15, TAF1B, TAF1C, TAFA2, TANGO2, TANGO6, TAOK2, TAP1, TAP2, TAPBP, TARBP1, TARS3, TASOR2, TATDN1, TAX1BP3, TBC1D19, TBC1D22A, TBCB, TBCCD1, TBK1, TCAF2, TCEAL1, TCEANC, TCERG1, TCF20, TCF25, TCF3, TCP11L2, TCTN1, TCTN3, TECPR2, TEFM, TEK, TENM4, TENT2, TERF2IP, TEX2, TFE3, TFEB, TFIP11, TGFBRAP1, THAP6, THG1L, THUMPD1, THY1, TICAM1, TIGAR, TIMM10B, TIMM21, TIMM23B, TIPARP, TLN2, TLR3, TM2D1, TM7SF3, TMA7, TMBIM4, TMBIM6, TMCO1, TMCO4, TMED1, TMED2, TMEM11, TMEM115, TMEM138, TMEM147, TMEM14A, TMEM14C, TMEM175, TMEM184B, TMEM205, TMEM208, TMEM220, TMEM230, TMEM242, TMEM258, TMEM35B, TMEM39A, TMEM39B, TMEM44, TMEM65, TMEM67, TMEM68, TMEM87B, TMEM91, TMEM94, TMOD2, TMPO, TMT1A, TMX4, TNFAIP2, TNFRSF10B, TNFRSF14, TNFSF10, TNFSF11, TNFSF13, TNFSF13B, TNFSF14, TNFSF15, TNIP2, TNKS, TNPO2, TNS2, TOLLIP, TOMM20, TOMM22, TOMM40L, TOMM5, TOMM7, TOP2B, TP53, TP53I3, TPI1, TPM3, TPP2, TPRKB, TRADD, TRAFD1, TRAM1, TRANK1, TRAPPC10, TRAPPC9, TRIM22, TRIM23, TRIM3, TRIM4, TRIM47, TRIM68, TRIM72, TRIM8, TRIP12, TRIP4, TRIP6, TRIR, TRMT10A, TRMT10C, TRMT11, TRMT61B, TRMT9B, TRNT1, TRPM6, TRPT1, TRRAP, TSACC, TSC1, TSEN15, TSLIG2, TSLIG3B, TSNAX, TSPAN3, TSPYL4, TSR1, TSTD2, TTC1, TTC19, TTC39C, TTI1, TTI2, TUBB, TUBB2A, TUBB4B, TUBGCP2, TULP4, TUSC2, TUT4, TUT7, TVP23A, TVP23B, TWIST1, TXNDC12, TXNL4A, TXNRD2, TXNRD3, TYK2, U2AF1, U2AF2, UAP1, UBA3, UBA7, UBB, UBD, UBE2A, UBE2F, UBE2G1, UBE2G2, UBE2J2, UBE2N, UBE2Q1, UBE2Z, UBE3B, UBL4A, UBLCP1, UBN1, UBQLN1, UBR3, UBR7, UBXN1, UBXN2A, UFD1, UFSP2, UGCG, ULK3, UNC45A, UNK, UNKL, UPF1, UPF3B, UPP1, UQCC3, UQCC5, UQCR10, UQCRC1, UQCRC2, URI1, USP3, USP44, USP53, UTP15, UTP4, UTY, UVRAG, UXT, VAMP1, VAMP3, VAMP4, VAPB, VASP, VCAM1, VCF1, VDR, VEZF1, VEZT, VGLL4, VILL, VIM, VKORC1L1, VMA22, VOPP1, VPS13A, VPS26B, VPS37C, VPS4A, VPS50, VPS72, WARS1, WASF2, WDFY1, WDR19, WDR35, WDR41, WDR44, WDR47, WDR75, WDR90, WIPF1, WIPF2, WNK3, WNT2B, WTIP, XAF1, XPC, XPO4, XPO5, XPO7, XRCC6, XRN1, XRRA1, XTBD1, XYLT2, YAF2, YBX1, YEATS4, YIF1A, YIPF6, YJU2B, YKT6, YME1L1, YPEL2, YTHDF1, YTHDF2, YWHAH, ZBED11, ZBED8, ZBTB1, ZBTB16, ZBTB17, ZBTB22, ZBTB34, ZBTB40, ZBTB8B, ZC3H12A, ZC3H13, ZC3H15, ZC3H18, ZC3H7B, ZC3HAV1, ZC3HAV1L, ZCCHC9, ZDHHC13, ZDHHC14, ZER1, ZFAND2A, ZFAND6, ZFP14, ZFP64, ZFP90, ZFPM2, ZFR, ZHX1, ZKSCAN1, ZKSCAN8, ZMAT5, ZMYM3, ZMYM4, ZMYND19, ZNF10, ZNF124, ZNF16, ZNF180, ZNF182, ZNF197, ZNF2, ZNF207, ZNF224, ZNF226, ZNF234, ZNF24, ZNF251, ZNF254, ZNF260, ZNF273, ZNF280D, ZNF286A, ZNF3, ZNF331, ZNF333, ZNF335, ZNF347, ZNF362, ZNF384, ZNF395, ZNF41, ZNF429, ZNF431, ZNF443, ZNF444, ZNF462, ZNF468, ZNF484, ZNF485, ZNF487, ZNF507, ZNF512, ZNF521, ZNF552, ZNF556, ZNF557, ZNF559, ZNF561, ZNF567, ZNF568, ZNF569, ZNF570, ZNF571, ZNF585B, ZNF589, ZNF595, ZNF611, ZNF626, ZNF629, ZNF638, ZNF639, ZNF652, ZNF660, ZNF7, ZNF70, ZNF700, ZNF701, ZNF714, ZNF75A, ZNF765, ZNF770, ZNF771, ZNF786, ZNF800, ZNF804A, ZNF808, ZNF821, ZNF83, ZNF846, ZNF862, ZNF91, ZNG1A, ZNG1E, ZNHIT1, ZNHIT3, ZNRD2, ZNRF3, ZSCAN25, ZSCAN29, ZSCAN5A, ZYX

Column: mmc5.xlsx-S3-Unnamed_0
Caption: is consistent with our preliminary data using the C1 Platform (Figures S1A and S1D; **Table S5**)  Table S5. Cluster Marker Genes in UC, C1 Data, Related to Figure 2
Genes (1326): AAR2, ABCA1, ABCC5, ABCE1, ABHD17C, ABL2, ABLIM3, ABR, ABRACL, ACACA, ACADVL, ACBD3, ACKR1, ACKR3, ACOT13, ACOX2, ACTMAP, ACTN1, ACTR6, ACVR1B, ACVRL1, ACYP2, ADAMTS13, ADAMTS4, ADAT2, ADGRE2, ADM, ADO, AFDN, AFF4, AGAP3, AGAP4, AGAP6, AHR, AKAP13, AKIRIN2, AKT3, ALDH3A2, ALDH9A1, ALKBH2, ALKBH3, ALKBH7, AMD1, AMMECR1L, ANAPC1, ANGPTL2, ANGPTL3, ANGPTL4, ANKRD10, ANKRD33B, ANO6, ANTXR2, ANXA4, AP2B1, AP5S1, APOC1, APOE, APOL1, ARAP2, ARF6, ARFGEF1, ARFRP1, ARHGAP17, ARHGEF26, ARHGEF3, ARHGEF40, ARIH1, ARL5B, ARMCX6, ARNT2, ARRDC3, ASB6, ASXL2, ATAD5, ATAT1, ATF3, ATF6, ATG16L2, ATG3, ATIC, ATP1B2, ATP1B3, ATP2A3, ATP5F1E, ATP5MC2, ATP6V1H, ATR, ATXN7L1, B3GALT2, B3GNT2, BACE1, BACH1, BAD, BAG1, BAHD1, BAIAP2, BASP1, BATF2, BBS9, BBX, BCAR1, BCAS4, BCL3, BCL6, BCORL1, BICRA, BIN1, BLTP1, BOD1, BOD1L1, BRAF, BRCA1, BRCC3, BRD10, BRI3, BRK1, BRMS1, BRPF3, BTBD6, BTN3A2, BZW2, C11orf96, C12orf76, C1orf52, C2CD2, C4orf36, C5orf15, C8orf82, C9orf85, CA5A, CADPS2, CAMTA1, CAND1, CANT1, CAPN7, CARD16, CARF, CARHSP1, CARS2, CASP4, CBL, CC2D2A, CCAR2, CCDC102B, CCDC122, CCDC171, CCDC43, CCDC66, CCDC68, CCDC7, CCDC71L, CCDC97, CCL8, CCM2, CCNC, CCND1, CCNG2, CCNL1, CCNL2, CCT4, CD34, CD46, CD69, CD82, CD99, CDC16, CDC25C, CDC27, CDC37, CDC37L1, CDC40, CDH11, CDH18, CDK11A, CDK19, CDK2, CDK2AP1, CDKN1A, CDKN1C, CDKN2AIP, CDS2, CEBPD, CEBPZ, CEBPZOS, CEP57L1, CEP70, CEP78, CERK, CFL1, CGAS, CGNL1, CH25H, CHCHD7, CHD1L, CHD2, CHD7, CHL1, CHLSN, CHMP1B, CHMP3, CHMP4B, CHN1, CHST15, CHSY1, CIAO1, CISH, CIZ1, CKAP4, CKS1B, CLASP1, CLCN3, CLCN5, CLDND1, CLK2, CLMB, CMIP, CNOT9, CNPPD1, CNTROB, COL16A1, COLEC11, COMMD10, COPS2, COQ10B, COQ6, COQ8A, COX18, COX7C, CPAMD8, CPEB1, CPEB4, CPOX, CRAMP1, CREB3, CREM, CRIPT, CRPPA, CRTC2, CRYBG3, CRYZL1, CSDE1, CSKMT, CSNK1A1, CSNK1E, CSNK1G3, CSTF2T, CTNS, CTSD, CWC22, CWC25, CYB561D2, CYGB, CYLD, CYTH2, CZIB, DAAM2, DAB2IP, DAP, DAZAP1, DAZAP2, DCHS1, DCP1A, DCTN4, DCTN6, DDAH2, DDT, DDX23, DDX39A, DDX42, DDX49, DDX52, DDX60L, DEDD, DEF8, DELE1, DENND4A, DESI1, DET1, DGKE, DGLUCY, DHX29, DHX33, DHX8, DIDO1, DLC1, DLG3, DLL1, DMKN, DNA2, DNAH17, DNAH5, DNAJB11, DNAJC14, DNAJC21, DNAJC7, DNMT1, DOK1, DPH2, DPH3, DRC9, DSTYK, DTX3, DUOX1, DUSP16, DUSP7, DYNLL2, DZIP1L, E2F3, EARS2, EBNA1BP2, ECH1, ECHDC2, ECI1, ECM1, EDA, EFCAB14, EFR3A, EGLN1, EGR3, EIF1, EIF1B, EIF2D, EIF2S1, EIF3A, EIF3B, EIF3I, EIF4EBP2, EIF5, EIF5A, EIF5B, EIF6, ELAC1, ELF2, ELL, ELOC, ELP1, EMC1, EMC10, EMCN, EMILIN1, EMP1, ENAH, ENGASE, ENPP2, ENSA, ENTPD4, EOLA2, EP400, EPB41L4A, EPC1, EPM2AIP1, EREG, ERGIC2, ERICH1, ERRFI1, ERV3-1, ESD, ETF1, ETS2, ETV1, EXOC6B, EXOSC6, FAAP20, FAF1, FAM107B, FAM120B, FAM124A, FAM133B, FAM13B, FAM168A, FAM204A, FAM20C, FAM219A, FAM228B, FAM53C, FANCC, FANCE, FAR2, FARP2, FAXDC2, FBLN5, FBRS, FBXO25, FBXO32, FBXO46, FEM1B, FGFR1, FGFR2, FGGY, FHOD3, FILIP1, FILIP1L, FKBP10, FKRP, FLYWCH1, FMOD, FOSB, FOSL1, FOSL2, FOXK2, FOXO3, FRAT2, FRG1, FSIP2, FSTL1, FTH1, FTL, FTSJ1, FUBP3, FUCA1, FUT8, FZD8, G3BP2, GABARAP, GABBR1, GABPB1, GABPB2, GABRA2, GADD45G, GALNT10, GALNT9, GATD3, GBP3, GCH1, GCLM, GDF11, GDPD3, GEMIN6, GFM1, GFM2, GFOD1, GGA1, GGA2, GGPS1, GK5, GLA, GLIS3, GLT8D2, GLUL, GLYR1, GM2A, GMEB1, GMPPB, GNAI2, GNAI3, GNG11, GNG2, GNG5, GNL3L, GNPNAT1, GNS, GOLGA8A, GOPC, GOT1, GPALPP1, GPATCH2L, GPR137B, GPRASP1, GPX4, GRB2, GRIA3, GRIA4, GRK5, GRPEL1, GSTM3, GSTO2, GTF3C6, GTPBP3, GUSB, GXYLT2, GYS1, H1-10, H1-2, H2AC6, H2AZ1, H2AZ2, H2BC4, H2BC5, H3-3B, HACL2, HADHA, HAPSTR1, HAS2, HAT1, HAUS5, HBS1L, HDGF, HELQ, HEXA, HEY1, HIBCH, HIF1A, HIF1AN, HIVEP2, HLA-E, HMG20B, HMGB2, HMGB3, HMGXB4, HNRNPAB, HNRNPC, HNRNPU, HOXA2, HOXA5, HPSE2, HRH1, HS3ST3B1, HSD17B4, HSD17B7, HSF1, HSF2, HSP90AB1, HSPA12A, HSPA1B, HSPA4, HSPA8, HSPA9, HTRA3, HYDIN, HYPK, IAH1, IBA57, ICAM1, ICE2, ICOSLG, IDUA, IER5, IFI35, IFI6, IFITM1, IFITM2, IFITM3, IFNGR2, IGF2, IGFBP4, IKZF5, IL15, IL15RA, IL1R1, IL1RAPL1, IL6ST, IL7, INTS8, IPMK, IPO7, IQCK, IRF1, IRF2BP2, IRF8, IRF9, ISG20, ISG20L2, ISOC1, ISY1, ITGA4, ITGA5, ITGA8, ITGAV, ITGB3, ITGB8, ITIH5, ITM2B, ITPKC, ITPRID2, JAK1, JARID2, JDP2, JHY, JMJD6, JOSD1, JUNB, KATNAL2, KBTBD7, KCMF1, KCNK12, KDM2A, KDM4A, KDM5C, KDM5D, KHDC4, KIF16B, KIF5B, KIFAP3, KIFBP, KIN, KLF11, KLF16, KLF9, KLHDC3, KLHL7, KLHL9, KNG1, KPNA4, L3MBTL2, LAMB3, LAMB4, LAMP2, LAMTOR4, LARP1B, LARP4, LAS1L, LAYN, LCMT1, LDAH, LIFR, LIG3, LIMK1, LIN7B, LIPG, LITAF, LLPH, LMNB2, LOC102724023, LOC124900286, LOXL3, LPAR6, LRP11, LRP12, LRRC42, LRRC58, LRRC59, LRRC8A, LRRN4CL, LSG1, LSMEM1, LTBR, LUC7L2, LUC7L3, LUM, LYPD3, MAFB, MALL, MAN1A2, MAP1LC3B, MAP2K3, MAP4K4, MAP4K5, MAPDA, MAPK10, MAPK1IP1L, MARCHF1, MARK3, MAST2, MAT2A, MATCAP1, MBOAT7, MCL1, MDN1, MEAF6, MEAK7, MECP2, MED1, MED11, MED12, MED19, MEF2D, MEMO1, METAP1D, MFN2, MFSD11, MGAM2, MICALL1, MICOS10, MIDN, MIMS2, MITD1, MMP14, MMP24OS, MMS22L, MON1B, MPST, MRGPRF, MRNIP, MROH8, MRPL20, MRPL24, MRPL30, MRPL33, MSANTD3, MSH2, MSH3, MSL2, MST1, MTERF4, MTF1, MTFR1, MTIF2, MTPAP, MUC12, MUS81, MX1, MX2, MYC, MYCBP2, MYO10, N4BP2, NAA40, NAMPT, NANS, NAP1L1, NASP, NBDY, NBEAL1, NBPF20, NBPF8, NBPF9, NCK1, NCKAP5L, NCSTN, NDRG1, NDUFA12, NDUFA3, NDUFB11, NDUFS5, NELFE, NEMF, NEMP1, NES, NFATC2, NFE2L1, NFE2L2, NFIL3, NFKBIA, NFKBIB, NFKBIE, NFKBIZ, NFU1, NGDN, NHERF1, NINJ1, NLRC5, NMT1, NNMT, NOM1, NOSIP, NOTCH2, NOTCH2NLA, NOVA1, NPAS3, NPC2, NPIPB5, NR1H4, NR4A3, NR6A1, NRBF2, NRIP1, NSMAF, NUBPL, NUCLEOLIN, NUDT1, NUDT12, NUDT4, NUP155, NUP98, NUSAP1, NXF1, OCLN, ORMDL1, OSBPL6, OSMR, OSTF1, OTULINL, P2RX4, P2RY1, P4HTM, PABPC1, PACRG, PAK3, PAMR1, PANX1, PAPOLA, PAPPA, PARD3B, PARD6G, PARP16, PAXBP1, PBLD, PBX1, PCBP2, PCBP3, PCCA, PCDH18, PCGF2, PCGF3, PCNX3, PCOLCE, PDCD11, PDCD6, PDE4B, PDE7A, PDHX, PDIA6, PDP1, PDXDC1, PDXK, PER1, PEX11B, PEX13, PEX19, PFDN2, PFKFB3, PGGHG, PGM2, PGM3, PHB2, PHF1, PHF13, PHF23, PHKA2, PHLDA1, PIEZO2, PIGBOS1, PIGK, PIGL, PIM1, PIM2, PIM3, PIP4P1, PIP4P2, PISD, PJA2, PJVK, PKD2L2, PKHD1L1, PKIG, PLA2G4A, PLAAT3, PLD1, PLEKHA8, PLEKHG1, PLEKHG2, PLIN3, PLK2, PLPP3, PLXDC2, PLXNB2, PMAIP1, PMF1, PMM1, PMPCA, PNO1, PNP, PNPLA6, PNPLA8, PNRC2, POLA2, POLDIP3, POLG2, POLR2G, POLR2K, POLR2L, POU2F1, PPARA, PPFIBP1, PPL, PPM1D, PPM1F, PPM1M, PPP1R15B, PPP1R8, PPP2R2D, PPP2R5D, PPP6R3, PPRC1, PPWD1, PRAF2, PRDM4, PREB, PRICKLE2, PRKCSH, PRMT6, PRMT7, PRPF3, PRR14, PRRG1, PRRG3, PRRT1, PSMB3, PSMD11, PSPH, PTGER4, PTGR3, PTGS2, PTMS, PTN, PTPA, PTPN14, PTPN2, PUF60, PUM1, PURA, PWWP3A, PYDC1, PYGB, QDPR, QKI, QSER1, QSOX1, RAB11A, RAB11B, RAB13, RAB22A, RABGAP1L, RABGGTA, RAD51C, RAI1, RANBP3, RAP1A, RAPGEF1, RARS1, RASA1, RASSF5, RBBP5, RBM15, RBM23, RBM39, RBM4, RBM4B, RBM8A, RBP1, RBSN, RCAN1, RCSD1, REL, RELL1, REPIN1, RFX2, RFX5, RGPD6, RGPD8, RGS2, RHBDD1, RIC1, RIDA, RIF1, RILPL2, RIOK2, RIOX2, RIPK2, RLIM, RMDN3, RNASET2, RND3, RNF122, RNF130, RNF169, RNF212, RNF217, RNF220, RNF34, RNF38, RNF44, RNGTT, RNH1, ROMO1, RORA, RORB, RPGRIP1, RPGRIP1L, RPL10, RPL11, RPL13, RPL14, RPL18A, RPL19, RPL23A, RPL24, RPL27, RPL27A, RPL3, RPL31, RPL34, RPL38, RPL41, RPL6, RPL7, RPL8, RPLP1, RPLP2, RPP21, RPRD1A, RPS11, RPS12, RPS14, RPS15, RPS15A, RPS18, RPS23, RPS24, RPS27A, RPS29, RPS3, RPS3A, RRAS2, RRBP1, RREB1, RRM1, RRN3, RRP12, RSRP1, RTN4, RUNX1, RUVBL1, RXRA, RYBP, S1PR2, SAFB, SAFB2, SALL1, SAMD4A, SAMD5, SARS1, SASS6, SAT2, SBNO2, SCAI, SCAMP4, SCAP, SCML1, SDAD1, SEC22A, SEC61A2, SEC62, SECISBP2, SELENBP1, SEPTIN1, SEPTIN10, SERF2, SERPINB6, SERPINE1, SERPINE3, SERPING1, SESN2, SETDB1, SFPQ, SGIP1, SGPL1, SH3D19, SH3GLB1, SH3PXD2A, SHC2, SHF, SHISA5, SHOC1, SHPRH, SIKE1, SIRPA, SIRT2, SIVA1, SKI, SKIL, SLC12A7, SLC16A1, SLC19A2, SLC25A26, SLC25A37, SLC25A42, SLC27A1, SLC2A3, SLC30A9, SLC35B2, SLC35E1, SLC35E2B, SLC35F6, SLC39A1, SLC3A1, SLC51A, SLC8A1, SLC9B1, SLITRK2, SLX4IP, SMAD2, SMAD3, SMAD7, SMIM14, SMOX, SMYD4, SNAI2, SNRNP35, SNRPA1, SNX16, SNX25, SP100, SPACA6, SPINDOC, SPON2, SPPL2A, SQSTM1, SRFBP1, SRGAP2, SRP9, SRRD, SRRM2, SRSF11, SRSF12, SRSF2, SRSF5, SSBP2, STAT3, STAT5A, STAU2, STC1, STEEP1, STK11, STK3, STMN2, STON1, STRIP1, STRN3, STRN4, STX12, STX17, STX6, STXBP3, SUGP1, SULF2, SUSD2, SVBP, SYMPK, SYNGAP1, SYNGR1, SYNGR2, SYNJ1, SYNPO, TAF13, TAF1D, TAGLN2, TALDO1, TAMALIN, TANC2, TAOK3, TBC1D15, TBC1D30, TBC1D32, TCEAL9, TCF7L2, TCIM, TCP1, TDO2, TECPR1, TECR, TESK2, TFPI2, TGFB1, TGFBR2, THUMPD2, TIMM29, TJP2, TLNRD1, TM4SF1, TM9SF3, TMED10, TMED5, TMED9, TMEM106B, TMEM109, TMEM150C, TMEM158, TMEM165, TMEM167B, TMEM170A, TMEM179B, TMEM192, TMEM245, TMEM47, TMEM51, TMEM54, TMEM59, TMEM70, TMEM87A, TMEM9B, TMF1, TNFAIP3, TNFRSF19, TNFRSF1A, TNFSF12, TNFSF9, TNPO3, TNRC18, TOGARAM1, TP53RK, TPRA1, TPT1, TRA2A, TRAF3, TRAK2, TRAPPC13, TRAPPC2L, TRAPPC4, TRIB1, TRIM27, TRIM28, TRIM33, TRIM52, TRIM56, TRMT1L, TRMT5, TRNAU1AP, TSPAN17, TSPAN33, TSPAN4, TSPO, TSSC4, TTC7A, TTLL3, TTLL5, TUBD1, TUBGCP4, TUG1, TULP2, TUSC3, TWIST2, TXNDC17, TYMP, TYSND1, TYW3, UBALD2, UBAP1, UBAP2L, UBC, UBE2H, UBE2L6, UBE2Q2, UBE2R2, UBL3, UBP1, UBXN7, UCHL5, ULK2, UMPS, UNC5B, URGCP, USP12, USP13, USP20, USP24, USP37, USP38, USP45, USP47, UVSSA, VAMP5, VASH2, VASN, VCPIP1, VEGFA, VMP1, VPS13C, VPS13D, VPS52, WASHC2C, WASL, WBP2, WDR13, WDR33, WDR70, WDR74, WDR83OS, WHRN, WTAP, XPNPEP1, XPNPEP3, XPR1, YBEY, YEATS2, YES1, YIPF4, YWHAE, YWHAZ, ZBED1, ZBED6, ZBTB11, ZBTB21, ZC3H14, ZCCHC10, ZCCHC2, ZCCHC24, ZDHHC11B, ZDHHC9, ZFAND5, ZFP28, ZFP36, ZFP36L1, ZFYVE27, ZHX3, ZKSCAN5, ZMIZ2, ZMYM2, ZMYM6, ZNF134, ZNF140, ZNF142, ZNF195, ZNF227, ZNF250, ZNF318, ZNF33A, ZNF345, ZNF385D, ZNF397, ZNF398, ZNF432, ZNF44, ZNF460, ZNF493, ZNF496, ZNF527, ZNF529, ZNF548, ZNF644, ZNF646, ZNF655, ZNF665, ZNF697, ZNF704, ZNF718, ZNF740, ZNF746, ZNF764, ZNF766, ZNF791, ZNF814, ZNF844, ZSCAN18, ZSWIM6, ZW10
